Paper: PMC12225357
Gene lists read by software from the paper's tables and supplementary files (Rummagene). Names were converted to human gene symbols, whatever the organism studied; row order is not kept.

Column: 12906_2025_Article_4942.nxml-Table_2-AGS
Genes (17): TIMP3, GSK3B, RUNX3, WWOX, FASLG, RAPH1, CDKN1A, CDKN2A, CASP3, CDH1, LOX, PRDM5, CCNA2, EREG, MYC, RASSF1, CADM1

Column: 12906_2025_Article_4942.nxml-Table_2-Unnamed_3
Genes (5): CDKN1A, CDH1, CADM1, RAPH1, MYC

Column: 12906_2025_4942_MOESM1_ESM.docx-1-AGS
Genes (15): PRMT2, KMT5B, SETD5, HDAC10, NCOA1, SMYD3, HDAC11, SETD1A, SETDB2, AURKC, CDYL, HDAC6, KAT5, SETD1B, KMT2C

Column: 12906_2025_4942_MOESM1_ESM.docx-1-GES1
Genes (11): HDAC2, HDAC5, RNF20, SETD7, NCOA1, DOT1L, KDM5C, PRMT7, HDAC9, KAT8, KMT2E
